Paper: PMC11952327
Gene lists read by software from the paper's tables and supplementary files (Rummagene). Names were converted to human gene symbols, whatever the organism studied; row order is not kept.

Column: media-1.pdf-0-ENSEMBL_ID
Genes (21): CLDN1, SACK1C, SHISA4, TSSK2, SPRY4, PNLDC1, CEND1, OR2B6, CHD9NB, H2BC5, F13B, CER1, INHBA, C19orf38, H2BC9, NEFH, HSPA6, FOXD4L4, ETV5, H2AC6, LYPD5

Column: media-1.pdf-1-ENSG00000184492; media-1.pdf-1-FOXD4L1
Genes (29): LAT2, CCDC13, AOX1, FRG2B, GALR2, SYT11, GPR39, FILIP1L, GPR179, CCNP, LTA, H3C10, FRG2C, MAP2, SCN9A, SMPD3, H4C3, SLC7A9, FOXD4L6, HSPA1A, ACRBP, CYP4X1, SEMA3C, NLRC3, CASS4, H2AC11, H2AC12, LYPD1, MSH4

Column: media-1.pdf-2-ENSG00000220563; media-1.pdf-2-PKMP3
Genes (30): H3C6, RFPL4A, ACTL6B, PLP2, REP15, ACTL8, TG, CLSTN2, H4C14, ZFHX2, UNC79, H3C12, CLEC18B, MMP10, H2BC11, IQCN, H4C9, NECTIN4, GDF15, FAM13B, KCNK13, CELF3, H1-2, H2BC18, H2BC17, H2AC13, DNASE1L2, ELSPBP1, MAP1A, NPW

Column: media-1.pdf-3-ENSG00000168348
Genes (29): HSPA1B, SH2D3C, LRRN4CL, PSPN, FCGBP, MXD1, ZNF547, SERTAD1, CDKN1A, GRM2, SYT4, H2BC12, ZNF503, DTX3L, ANKRD1, FERMT3, H2BC6, FOXD4L3, CHGA, RCBTB2, H2BC26, AKAP3, H4C8, KIAA1614, BNIPL, ABHD8, PARD6A, KCNK12, RRH

Column: media-1.pdf-3-INSM2
Genes (28): ANKRD1, FOXD4L3, CHGA, RRH, H2BC26, PSPN, PARD6A, KCNK12, RCBTB2, KIAA1614, SYT4, BNIPL, H4C8, SERTAD1, GRM2, MXD1, AKAP3, H2BC12, ZNF503, DTX3L, SH2D3C, FERMT3, CDKN1A, ABHD8, LRRN4CL, HSPA1B, FCGBP, ZNF547

Column: media-1.pdf-4-ENSG00000270482; media-1.pdf-4-AC026367_1
Genes (23): NACAD, AIFM2, CCDC87, NEB, SLC25A41, SCN3B, ZFP2, SMPD1, CHRNA10, FOXB1, FA2H, MAGEH1, DNAJB1, NEU1, LRRC46, ALDH1A2, H2BC21, TCAP, ZNF780B, TP53INP1, INPP5D, RAB3C, CHGB

Column: media-1.pdf-5-ENSG00000255498; media-1.pdf-5-AC068385_1
Genes (24): KIF1A, CCKBR, CFAP96, NAGK, DISP2, ABCB1, JUN, KCTD21, P2RX5, PCYT1B, SAMHD1, ARHGEF33, PTGS2, SH3GL2, KIF5C, GPR75, ARMCX2, C5, QRICH2, HSPH1, MATN2, DGKK, CYP7B1, TRAPPC5

Column: media-1.pdf-6-ENSG00000149809; media-1.pdf-6-TM7SF2
Genes (31): WNK4, ACBD7, PHYHIPL, TMEM59L, HEMK2, GGCX, PGBD2, TP53I3, ZSCAN20, RIMKLA, ANKRD24, SH3BGRL3, KCND1, HOXC6, ZNF630, SIPA1L2, UCN2, SLF2, SNPH, TSPAN10, FOXD4, DNAAF8, SLC38A12, ZGLP1, THAP8, ZNF112, BRPF3, KAT6B, NCOA5, TINCR, NHLH1

Column: media-1.pdf-7-ENSG00000080854; media-1.pdf-7-IGSF9B
Genes (34): SLC15A2, DOK3, RTN1, LGALS1, RNFT2, SLC5A3, GPR35, CRMP1, SLAIN1, CDKN2B, FREY1, CFAP184, RIMBP3, ATF3, FZD8, TMEM81, SPRED3, CSKMT, COL7A1, TMEM169, OLFM1, DNAJB2, SCG3, CREBBP, H2AC20, CDK5R2, ACTA2, CARD9, FAM161B, DISP3, PMEPA1, CDK2AP2, PLEKHB1, SERPINH1

Column: media-1.pdf-8-ENSG00000179314; media-1.pdf-8-WSCD1
Genes (30): ACTRT3, KRTAP19-1, ESAM, PAK3, TUBA1A, CNPY3, PSMB9, NQO1, HSP90AA1, RBM4B, RPS27L, VWA5A, THAP1, TMEM260, SERINC4, FOXA1, ADI1, CHRNA3, FOXQ1, FAM222A, PLA2G4C, EGR1, CCN2, ZNF780A, ATF2, AMPH, FLRT3, BMAL1, ZSWIM3, FOXC1

Column: media-1.pdf-9-ENSG00000170004
Genes (30): ZFYVE1, HOXB4, ZNF654, PTTG1IP, YIPF1, PNPLA8, SPR, RAET1G, H2AC25, CHORDC1, SPATA18, REPS2, NIPAL2, ERCC6, AJM1, ELMO2, TLL2, FNTB, PCDH17, SERPINI1, SDSL, HOXD11, RGL1, FOSL2, PPP1R3F, CLU, RB1, LRRC8A, SLC41A2, PHLDA3

Column: media-1.pdf-9-CHD3
Genes (31): ELMO2, SLC41A2, SPATA18, RGL1, TLL2, CHORDC1, REPS2, HOXD11, SERPINI1, SPR, HOXB4, RB1, ZNF654, PCDH17, NIPAL2, H2AC25, ERCC6, ZFYVE1, PPP1R3F, YIPF1, FOSL2, FNTB, PHLDA3, LRRC8A, SDSL, RAET1G, AJM1, PNPLA8, PTTG1IP, CLU, H3C2

Column: media-1.pdf-10-ENSG00000261150; media-1.pdf-10-EPPK1
Genes (32): ZIC2, ZNF425, TEX19, INA, LY6G5C, SPPL2A, SLC36A1, IFI6, HOXB6, SHC2, MON1A, SPSB4, NCAN, GLRB, ALDH4A1, SORT1, HOXD10, SORBS1, LMAN2L, DNAJA1, RND1, ZNF713, LENG1, CFAP53, SGK1, TTI2, VIPR1, HEXIM1, TMEFF2, C2orf42, YPEL3, LSMEM1

Column: media-1.pdf-11-ENSG00000196812; media-1.pdf-11-ZSCAN16
Genes (37): GYG2, ZNF341, NBPF1, SOX9, BICDL1, TESK1, P3H3, DDX51, THAP10, ACBD6, RABIF, ZNF596, LUC7L, LMBRD2, ST6GALNAC5, ZNF771, ING4, RASGEF1B, SEC61A2, CEL, SOCS2, RAB9B, P2RY11, TMEM184C, YIPF4, SLX4IP, KANSL1L, SPTAN1, SLC38A6, SLC38A10, RELB, SORBS2, NEDD9, FGFBP3, SLC1A4, DNAJB4, OSTM1

Column: media-1.pdf-12-ENSG00000074527; media-1.pdf-12-NTN4
Genes (36): RFTN1, CDK18, ACADS, SYCP2, PRUNE2, KIAA1217, AGRN, TRABD2B, DEPP1, PROS1, ADAMTS1, CCNH, BOLA2B, MTSS1, PLAT, SMIM43, RILPL1, D2HGDH, TPM2, KCNJ12, TMEM100, PLD2, RBFA, HSD17B8, ARRB1, SULF1, GALNT14, GIPC3, TACC2, TRABD2A, RBPMS2, STEAP3, HSPG2, ABCA1, ADCY7, RASGRF2

Column: media-1.pdf-13-ENSG00000164124; media-1.pdf-13-TMEM144
Genes (37): KCNK2, SCARA5, CDK5RAP3, HFM1, GAL, POLR3G, RAPGEF5, CYP26A1, RNF207, DKK3, SYT6, TMEM37, ADGRB3, PRMT3, SMIM10L2B, LRRC34, MAPK12, SLC24A4, BMP2, GALNT12, SSBP4, TMCO6, SLC16A14, PLEKHG4, TRIM6, KLHL14, SMIM10L2A, RASSF5, GNL3, GSTM4, DPH6, ADAT2, LAMC3, KCND2, TOMM20, BARX1, PPP1R14A

Column: media-1.pdf-14-ENSG00000145362; media-1.pdf-14-ANK2
Genes (36): DOK6, GLIS1, ACCS, AMIGO2, BMP6, ALX4, EPHA8, COL24A1, NAALAD2, EDNRA, TENM1, GNG2, SPON1, COL9A2, GABBR1, ZCCHC12, ID3, CORO2A, ARHGEF4, CA12, TXNDC2, CENPH, SDK2, HMG20B, RNF126, PTPRU, RGS14, MAN2C1, FXYD6, MYLK, GPM6A, AK5, ERBB3, TSC22D3, FRK, SLC36A4

Column: media-1.pdf-15-ENSG00000171608; media-1.pdf-15-PIK3CD
Genes (37): CDHR1, MEGF11, MPP3, ESX1, TBXAS1, DCAF16, TIPE1, PLEKHG5, RASA3, STUM, TERT, DUSP2, COL25A1, WNT8B, DHRS3, C3orf80, SSH3, SLC37A4, PDE9A, ZIC3, NEIL1, LARGE2, HTRA1, RIMS3, SEMA3E, CCDC68, RASIP1, CARD10, GPR88, XKR5, NOS2, NEURL1B, ANKRD36B, NUDT8, EGFLAM, LRRC75B, JADE2

Column: media-1.pdf-16-ENSG00000105642
Genes (32): KLHL17, DDHD2, CDKL1, CTCFL, TXNRD3, UTS2R, SYT13, PALMD, HSF4, GDF7, NFE2L3, OLFML2A, FGFR4, SOWAHA, WDR90, PLAC1, NHSL2, STXBP6, EFEMP1, TMEM35A, LRFN4, FAM156A, DNM1, GNAL, SLIT3, MAPK11, TSPO, ARHGEF17, CYP2D6, DNAJC22, GLB1L, RARG

Column: media-1.pdf-16-KCNN1
Genes (33): NFE2L3, TMEM35A, UTS2R, DNM1, HSF4, RARG, MAPK11, SOWAHA, DNAJC22, OLFML2A, KLHL17, SYT13, CYP2D6, NHSL2, TSPO, EFEMP1, STXBP6, FGFR4, WDR90, CDKL1, GNAL, MT-ND1, SLIT3, GLB1L, PALMD, TXNRD3, LRFN4, ARHGEF17, CTCFL, FAM156A, PLAC1, GDF7, DDHD2

Column: media-1.pdf-17-ENSG00000074370
Genes (33): KCTD19, CDH3, TOX, EML3, DUSP23, CCND1, COL6A1, SULT1C2, ALKAL1, HAS2, SCRN2, NRBP2, RPL36A, LRP8, NT5M, GALNT9, SH2D3A, ZNF385B, TRIM47, LPCAT4, CLYBL, PAQR9, FGFR3, TRPM4, SDCBP2, GDF6, FBLN2, NEFL, PRRT4, MGLL, SEMA3G, GPSM1, GFAP

Column: media-1.pdf-17-ATP2A3
Genes (34): GPSM1, GALNT9, RPL36A, CLYBL, SDCBP2, TRPM4, NRBP2, GDF6, PRRT4, SULT1C2, NT5M, COL6A1, CCND1, ZNF385B, MT-CO1, PAQR9, TOX, HAS2, SCRN2, SEMA3G, MGLL, FGFR3, SH2D3A, EML3, DUSP23, CDH3, LPCAT4, ALKAL1, NEFL, GFAP, LRP8, TRIM47, KCTD19, FBLN2

Column: media-1.pdf-18-ENSG00000239911
Genes (32): CDH1, TMEM266, B4GALNT4, C17orf113, CRYBG1, PPP4R4, LIMS2, MCF2L2, MACROD1, GPR50, FAM86B1, NKX1-2, SMTNL2, CA2, FBXL8, GPER1, THBS4, ATOH1, EFCAB10, DOK7, MUC1, ATP8B3, PIGL, F12, ARHGAP22, SHISA3, OGDHL, CPNE7, SPMIP5, SYNGR3, SCUBE1, AKR7A3

Column: media-1.pdf-18-PRKAG2-AS1
Genes (33): SCUBE1, EFCAB10, OGDHL, CDH1, SPMIP5, THBS4, MCF2L2, FAM86B1, F12, PPP4R4, FBXL8, GPER1, DOK7, ARHGAP22, NKX1-2, TMEM266, MT-CO3, C17orf113, CRYBG1, MACROD1, SMTNL2, CA2, SYNGR3, CPNE7, AKR7A3, GPR50, MUC1, SHISA3, ATOH1, ATP8B3, PIGL, LIMS2, B4GALNT4

Column: media-1.pdf-19-ENSG00000162572
Genes (34): SHANK2, FBLN5, KCNRG, CAMKV, ASMTL, ABCA2, TMC6, SLC29A4, CLDN23, MYO15B, ID2, IGDCC3, MYOD1, SEMA4A, QRFPR, PHF7, BTNL9, COL13A1, LRRTM1, LOC400499, CHRD, SH2D5, DLL1, TNFAIP2, IPCEF1, SYT2, PLXND1, ISM2, ST3GAL1, TMEM74B, PAQR5, CITED1, PGM5, ADAM11

Column: media-1.pdf-19-SCNN1D
Genes (34): PLXND1, PHF7, ASMTL, ID2, CHRD, QRFPR, LRRTM1, CITED1, ISM2, IPCEF1, TMC6, ADAM11, CLDN23, COL13A1, SLC29A4, SH2D5, PGM5, ST3GAL1, SHANK2, MYO15B, FBLN5, KCNRG, TMEM74B, IGDCC3, TNFAIP2, SYT2, BTNL9, SEMA4A, PAQR5, NPEPL1, CAMKV, MYOD1, DLL1, ABCA2

Column: media-1.pdf-20-ENSG00000102271; media-1.pdf-20-KLHL4
Genes (32): MEOX1, SLC13A4, RXRG, KAZALD1, MYT1, LRRC39, KCNH4, RBMS3, SCART1, ICAM5, HAND1, DUSP9, PIK3R5, LRATD1, TNMD, SLC5A12, CCBE1, CFAP221, BEGAIN, RALYL, FZD10, BST2, HBQ1, NOXA1, ADAMTSL4, ATOH8, RILP, ANKRD29, SMOC2, MYRF, ANKRD36C, EPCAM

Column: media-1.pdf-21-ENSG00000172889
Genes (30): ALDH1A3, CYP2E1, HLF, ENG, COL26A1, TMIE, TMPRSS5, SPMIP8, SLC9A5, SORCS2, RENBP, NT5E, KIFC3, ADAMTS10, PTP4A3, SLC6A6, ASIC1, PTPRE, EXOC1L, KREMEN2, MELTF, JAK3, LRATD2, SEPTIN5, PDIA2, SLC2A4, MATK, ADAMTS2, SHISAL1, SOX8

Column: media-1.pdf-21-EGFL7
Genes (31): EXOC1L, MATK, SLC2A4, TMPRSS5, PTP4A3, LRATD2, NT5E, MT-CO2, JAK3, SOX8, NKAIN3, ASIC1, SLC9A5, SLC6A6, KREMEN2, ADAMTS2, ADAMTS10, ALDH1A3, PDIA2, MELTF, SPMIP8, TMIE, CYP2E1, ENG, SHISAL1, COL26A1, SORCS2, RENBP, PTPRE, HLF, KIFC3

Column: media-1.pdf-22-ENSG00000172260; media-1.pdf-22-NEGR1
Genes (31): ADRA2B, ARK2C, DPP4, MMRN2, GPSM3, DENND1C, NECAB2, PGGHG, CLMB, MLXIPL, LMTK1, SOSTDC1, SPHK1, FGF8, TRPC4, DACH2, RTL9, BCHE, LMO3, GPR156, TMEM132E, COL9A3, ZNF354C, ELFN2, NTM, ALS2CL, CD1D, SLITRK6, SLC60A1, PITX3, HSD11B1L

Column: media-1.pdf-23-ENSG00000225968; media-1.pdf-23-ELFN1
Genes (27): PTH1R, RBM3, HLA-DOB, FSD2, FIGNL2, HTR6, ADAMTS14, PPM1J, ADGRB1, ZNF469, SLCO2A1, ENPP3, ANKRD36, RBFOX3, WNT3A, PLPPR3, PACRG, USH1C, CFAP45, FOXO4, KCND3, TRIM7, NMUR1, MGAT3, LCN15, NEFM, AKR7L

Column: media-1.pdf-24-ENSG00000177685; media-1.pdf-24-CRACR2B
Genes (33): FEV, SYNDIG1, FBXW12, MEGF6, ITGA2B, KLHDC7B, BEAN1, SLC4A9, FBXO36, CLDN7, MAOB, CAPN12, TMC8, SLC35D3, SYT12, TFPI, KLHL30, RASGRP2, CLCNKB, DOC2B, CFAP58, DIPK1C, CLPSL2, PAPLN, MAPK15, GAL3ST1, MYC, NOS3, FBN3, PAX2, PDE1A, C1orf167, CCT6B

Column: media-1.pdf-25-ENSG00000242338; media-1.pdf-25-BMS1P4
Genes (26): RAB26, GIPR, RP1L1, PRKN, ITGAL, KLK7, CABCOCO1, ST8SIA1, SNED1, TBX15, NOG, BHLHE22, RBM24, HAGHL, TNFRSF13C, SNCG, LINGO2, GRIN1, IL2RB, COL23A1, P2RX2, CAMK1G, SOWAHD, IQSEC3, PLCB2, ST8SIA2

Column: media-1.pdf-26-ENSG00000130751; media-1.pdf-26-NPAS1
Genes (22): HAPLN2, CCDC78, RAB38, TAF7L, RBM44, GLDN, HES7, RGS11, LUZP4, COX6B2, GDF10, KCNJ1, FAM131C, ACR, CLDN4, APLN, HMCN2, TMEM225B, ASPG, FAM228A, ENDOU, GABRE

Column: media-1.pdf-27-IL17REL
Genes (7): TCP11, SPDEF, RFLNA, HES5, GPRIN2, PRR35, KCNJ4

Column: media-1.pdf-33-ENSEMBL_ID; media-1.pdf-33-Gene_Name
Genes (29): RASD1, TNFRSF9, POPDC2, MEI1, HRH3, MMP13, PRR18, FOS, APOL6, VWA5B2, WNT9A, NGFR, CX3CR1, SOCS1, CHRM4, WNT4, FOSB, ACTA1, CHAC1, SPNS2, MAGEB6, TAS1R3, C9orf152, INHBE, C15orf62, ZNF486, DDIT3, LY6K, ISG20

Column: media-1.pdf-34-ENSG00000231890; media-1.pdf-34-DARS-AS1
Genes (36): TMEM255B, C2orf81, AOC2, PLAC8L1, PYGM, CUZD1, IFITM10, FGF18, VGF, WFIKKN1, IL10RA, EPHB3, PTAFR, SLC3A2, EGR3, ULBP1, HTR1D, TUBB3, LAMB3, PTPRH, ROPN1L, GRIN2C, TMEM45A, ZNF329, TPBGL, DNAJB9, ZNF528, COXFA4L2, HAP1, SNAP25, GDAP1L1, SNAI1, ZIK1, GJC2, MMP24, BIK

Column: media-1.pdf-35-ENSG00000255114; media-1.pdf-35-AP003392_3
Genes (33): CAMK2N2, TNXB, AOC3, DERL3, SH3BGR, PLEKHO2, HBEGF, CXCR4, IL32, JUNB, RUNDC3A, ZNF223, RET, ZNF737, ZNF471, DUSP8, DRC5, NPIPB6, CIMAP3, ZNF525, SUSD4, BNIP3, PDIA4, CRTAC1, BCL6, SSTR2, DLK2, CDH15, IGFBP3, ZSCAN18, KCNB1, ANKRD37, WIPI1

Column: media-1.pdf-36-ENSG00000156453; media-1.pdf-36-PCDH1
Genes (37): PLK2, P4HB, RGS2, RHOB, IRF1, LIF, AQP3, LRIF1, FAM174B, BNIP3L, CSRNP1, TEX14, CCNE2, ENO2, PPP1R15A, HID1, TMEM179, NATD1, ZNF490, C19orf81, JUND, DUSP5, DNAI4, RNF227, GCH1, HSPA5, ERAP1, EPS8L2, C8orf76, C18orf32, DNAJB11, YPEL1, GCHFR, EFNA4, ZNF461, DNAL4, P4HA2

Column: media-1.pdf-37-ENSG00000115548; media-1.pdf-37-KDM3A
Genes (25): TEX15, SLC10A3, SEC11C, NFIL3, MYOM2, LRP2, CHST6, CD44, RUNX1T1, CCDC157, CREBRF, ZNF420, ANK3, IL12RB2, BUD31, TPRN, CCDC177, GPRIN3, DYNC2H1, ZNF524, TP53INP2, PPARGC1B, GPM6B, PIEZO2, ARID5A
